Paper: PMC10907311
Gene lists read by software from the paper's tables and supplementary files (Rummagene). Names were converted to human gene symbols, whatever the organism studied; row order is not kept.

Column: pnas.2309153121.sd01.xlsx-Sheet1-Unnamed_5
Genes (547): RGL1, TIAM2, CLEC3B, MAML3, FOXP3, GSTM5, MTUS1, NOTCH3, CD36, CCND1, ZFHX3, EAF2, WNT3, FLT1, SCD, GADD45B, PIK3R6, ACE, MAFA, PLXND1, CFH, GCNT2, FUT4, ALDH2, CERK, JCHAIN, LTBR, BASP1, TLR4, RASSF4, ZFYVE9, IL1R2, ALDH3B1, IGSF6, CAMP, SLC16A7, HLA-DQB1, CLEC12A, ANPEP, CD80, F13A1, SSH1, FPR2, STARD9, TSHZ2, CD180, GNGT2, LCN2, ALPK1, SLC11A1, CPA3, PLD1, SH3TC1, RCN3, ALOX5, ZNF608, ADGRE1, ZBTB32, CD19, IFNGR2, FLT3, WDFY3, ZBTB16, NFAM1, DOCK1, PAQR3, LPL, RGS10, ASTL, HDC, LY6D, CSF1R, CD300E, HCK, PLA2G7, CLEC7A, CHRNE, SIGLEC10, BORCS7, MAB21L2, ATP1B1, IFT54, RNF130, CCDC88A, SIPA1L2, CDK14, IFI16, SOSTDC1, TUBB4A, TMEM176A, ARRDC4, TNFRSF8, CYP27A1, TNFSF9, CTNND2, FASLG, CIITA, DUSP3, CD300C, ASPRV1, NOS3, FRMPD4, LILRB3, MEF2C, TIFAB, NCCRP1, EPS8L1, CD33, C5AR1, CD300LB, TIAM1, PAPSS2, SLFN13, IRS2, MCTP1, FGD2, CD93, IKZF2, CEBPA, CD177, IGFBP4, LDAF1, RUNDC3B, BHLHE41, CSF2RA, PAX5, NUAK2, SORT1, GPRC5A, SQOR, CHN2, CACNA1H, FCGR1A, STX3, ABCA9, MYOF, LRP1, MMP8, BST1, TLR3, ANKRD33B, IL1RN, IFITM2, XCR1, CRIM1, CD74, TLR8, ITGAD, BHLHA15, ACVRL1, NPHP4, OCIAD2, SMYD1, KLRG1, PAK1, APBA1, NECTIN1, GSAP, SH3PXD2A, CEACAM1, IRF5, PPFIA4, CSF3R, TRPM4, AOAH, ROGDI, BANK1, FAM217B, CACNA1S, MARCKS, MOB3B, ARHGEF4, WDFY4, CRTAM, TGFBI, STON2, CASP7, ACVR1B, OAS2, KCNJ2, IFI30, B4GALT6, KCNC1, KIAA0930, NAPSA, TNS3, HEPACAM2, PIK3C2B, SULF2, CLEC9A, IL7R, DGLUCY, GAB2, CSF2RB, SERPINB10, AMZ1, SLFN12L, DAB2IP, P3H4, TRIM40, ZNF683, NCF1, SIRPB1, EMILIN1, MGAM, CCDC102A, EVI5, CTBP2, SRCIN1, CEBPD, CMYA5, RAB26, PLBD1, RELN, PILRB, HLA-DMB, TBKBP1, CX3CR1, TIRAP, MMP9, DRAM1, FCGR2A, TNFRSF11A, CD300A, CXCR2, LGMN, CD68, CLEC4D, RHOBTB1, PID1, ACOD1, PLEKHF1, ACACB, CTSS, TREML4, FILIP1L, GGT1, TBX21, HLA-DRB5, DMXL2, CD300LF, S100A8, GPR141, THBS1, CEBPB, SGMS2, TP73, PDE11A, TYROBP, GAPT, SPI1, FCMR, CARMIL1, MSR1, KLRB1, DENND2D, TLR9, LY96, ITGA1, MZB1, IL18RAP, ZNF385A, RNASE6, MET, MGST1, SEMA6C, SOCS2, MCEMP1, TMEM51, ZEB2, SLC8A1, CBFA2T3, IL36G, CD8B, S100A9, ARHGEF37, LRRK2, CDH24, HK3, CDHR1, CASZ1, SLC15A2, ITGAX, PLEKHH3, CKAP4, PLCB1, PLD4, FCRLA, ATF3, TPD52, TLR2, CIART, LYL1, NLRP3, TMEM121, BAIAP3, RAB32, PYGL, RND3, PDE8A, TDRD7, SHTN1, MITF, DSTYK, PRICKLE1, TOP1MT, FGD4, CACNB3, HPGD, PBX1, TBC1D9, TNFRSF21, EBF1, ATRNL1, CD72, TF, VAV2, TIFA, CCR9, TMEM176B, SPIB, EMILIN2, CLEC4E, CD300LG, RASGRP3, DENND5A, MEST, SPRY1, ABCD2, SIRPA, LPCAT2, FRMD5, ZNF705A, CD79A, CACNA1D, CTSE, TP53I11, IER3, PTPRO, PKIB, VCAN, CLDND2, HDAC9, ADAM8, HRH4, CD8A, KLK13, KCTD12, SRGAP3, RAB44, PADI4, HLA-DOA, SCNN1A, ABCC3, ABCA13, TBC1D8, HP, C1orf162, JUP, SNAP47, TICAM2, OLFM1, SPNS3, BLNK, PLCG2, GPR25, RAVER2, BCAR3, DERL3, FCGRT, UST, RBPMS, CARD9, MAP2, SLAMF8, ERMN, MEFV, FHL2, DENND5B, MARCHF1, IL1B, SLC49A3, FCER1G, GDA, SH2B2, CCR1, DNAH8, P2RY6, THBD, LYN, CRYBG2, MMP25, NAAA, IFITM3, TCF7L2, EPB41L1, RASGEF1B, CNTNAP1, ATP1A3, CD244, TPPP3, ESM1, HFE, PRDM16, BCL6, LZTS3, CD79B, LDLRAD3, RAB11FIP3, NAV1, NRARP, CHST15, GEM, LIFR, SCART1, TRIO, CYP17A1, SLPI, ALOX5AP, CXCL16, FMNL2, MAP3K9, IL33R, SERPINA3, LILRB4, SH3BP5, ZCCHC24, CD300LD, PLXNB2, PTAFR, CYP39A1, GRK3, TRPM2, RASGRP4, USP6NL, AFDN, TBXAS1, CTSH, ATG4C, STAC2, TIGIT, PLEKHG1, AHR, LAT2, ZNF516, CYBB, RIN2, EBI3, FAM78B, F10, ENTREP3, NCF2, DDX41, SWAP70, ACCS, RAMP1, HLA-DQA1, PON3, NAV2, CD86, DAPK2, ARHGEF10L, ASPNAT, PDGFB, KMO, ACP5, SYTL3, SESTD1, CACNA1E, NAIP, FGR, LY86, PLAUR, TIMP2, SMAD3, PEAR1, CHIT1, PI16, F5, ADGRG5, TEF, ZNF366, OGFRL1, PHLDB3, KRT80, PPFIBP2, CHST3, LRRC25, HPSE, ENPP1, TREM1, NLRP12, ID3, CLEC4A, SLC7A11, DOK2, PILRA, YPEL1, MPEG1, LRG1, FN1, POU2AF1, ST8SIA6, RHPN1, PSTPIP2, GPR35, IL13RA1, ABHD1, HSD17B11, FNDC3B, NUCB2, CHI3L1, SPON1, LRRC75B, HACD4, CD83, NCR1, SELL, S1PR5, SERP2, TUBB6, NMNAT2, SIGLEC12, TET1, BLK, PRR5L, MYADM, SPRY2, PFKFB4, EPS8, APP, C3, CYP4F2, ANXA3, STARD8, LTF, ADAM11, PTGS2, APOE, JAML, HLX, LYZ, RASA4, CDC42BPB, KIAA0513, ABCA1, DUSP2

Column: pnas.2309153121.sd02.xlsx-OE_Downregulated_MF-Unnamed_8
Genes (11): TLR2, FGR, ASPRV1, CD74, CCR1, RAMP1, IGFBP4, F13A1, IFNGR2, CHIT1, PDGFB
